Paper: PMC4471230
Source: Rummagene, which extracts columns of genes from supplementary tables. Genes are given as human symbols even where the study used another organism, and not in the table's order.

Column: pone.0128267.s007.docx-0-Feature; pone.0128267.s006.docx-0-Feature
Caption: specific to Bison priscus and are not found in any published Bison bison genome (**S5 Table**)  List of the polymorphisms that are specific to the genome of Bison priscus.The compendium was established by comparing SGE2seq to the genome sequences available for 33 modern Bison bison specimens. The column names are as in S4 Table.(DOCX)  Click here for additional data file
Genes (13): MT-ND1, MT-CO3, MT-ND6, MT-ND3, MT-ATP8, MT-ATP6, MT-CYB, MT-CO2, MT-ND5, MT-ND4, MT-CO1, MT-ND4L, MT-ND2
